Gene lists read by software from the paper's tables and supplementary files (Rummagene). Names were converted to human gene symbols, whatever the organism studied; row order is not kept.

Genes (6): COL14A1 COL18A1 COL1A1 COL3A1 COL4A2 COL5A1
Column: menop-27-223-s001.xlsx-Sheet1-GeneName
Caption: Supplemental Digital Content

Paper: PMC7012360
